Gene lists read by software from the paper's tables and supplementary files (Rummagene). Names were converted to human gene symbols, whatever the organism studied; row order is not kept.

Genes (6): ERBB2, ERBB3, YWHAZ, ERBB4, POP4, EIF2B1
Column: ijms-26-07201.nxml-Table_2-Gene_Symbol

Paper: PMC12347453
